Source: Rummagene, which extracts columns of genes from supplementary tables. Genes are given as human symbols even where the study used another organism, and not in the table's order.

Genes (508): VDAC1 BCL2L11 PIK3R5 EREG BRMS1 CHMP2B EXOG PSMC5 CCND1 IFNA14 H2AC18 PSMA8 CAMK2D RBCK1 TRPM7 PSMD6 BIK TNFAIP3 PRKAR2B PIK3R3 BID SMAD7 MAPK3 H1-2 FDXR PSMD12 GLUD2 CAPN1 TLR4 ZNF304 PTK2 PLAT TNF CCNA1 USP21 DAP3 JAK1 IRAK2 H2AC17 YWHAZ PSMA4 WEE1 IFNA17 NOTCH1 GPX4 DDIT3 JMJD7-PLA2G4B PRKAR1A TRAF5 CEACAM5 OPA1 STK11 PSMB3 PPP3R2 TLE5 ISG20 PSMC1 IFNA13 OCLN CCND2 NFKB1 PPIA PAK1 KRT18 IFNA4 CDKN1A MMP2 MADD H2AC11 PPP3CA SLC25A5 CYLD PSMA2 TIMP3 IFNA7 STAT2 TSPO PSMB2 AIFM1 DYNLL2 SC5D PDK4 AKT3 CD44 PLCB2 BCL10 STAT4 ADD1 CASP9 PYGB PSMD13 ERBB3 TXNIP PIK3CA IL1RAP PPID CHUK PSMC3 CASP4 MAP3K7 BMX IRF2 PPP3R1 TNFSF10 ENDOG CARD8 SHARPIN MAPK8 BAK1 NGF IFNA10 DBNL MYBBP1A CASP6 CLSPN YWHAE NTRK1 ENO2 FEZ1 IFNA2 H2AC15 PYCARD PSMB9 PARP3 YWHAB F2 YWHAG PIK3CG GSTM1 TJP2 RIPK3 H1-0 BGN PPP1R13B CHMP3 IGF2R H2AB2 CHMP4B H1-3 H2AC14 BRCA1 PSMA1 IFNA5 NLRP3 GSR PSMD8 AKT1 TP53BP2 TNFRSF12A UBB MACROH2A2 BBC3 IFNAR2 ATF3 PEA15 CHP1 IKBKB CDKN2A PSME1 TYK2 PMAIP1 ETF1 PSMB11 RIPK1 IL6 AVPR1A HGF TNFRSF10C IFNG GPX1 HMGB2 UBC ELANE KPNB1 SEM1 TP53 DAPK1 ACIN1 SFN TOP2A PLA2G4E GSDMD PLA2G4F IL1A PDCD4 PLA2G4B CDKN1B CHMP4C ITGB1 UNC5B PRKX PPP3CC CHMP1B RARA PSMD1 UACA PRKCD TICAM1 ERBB2 DSG1 CTH PDGFRB PRKACG LUM DAP H2AC19 HSP90AB1 SATB1 H2AC1 CHEK2 LY96 PIK3R2 IFNAR1 IFNA16 MAPK10 EGR3 APC JAK2 CHMP1A BTG2 STAT6 H2AC21 IL3 PSMD11 TAP1 ANKH FNTA SPATA2 KPNA1 TIMP2 PSEN1 PSMD7 H2AC25 STK26 TFDP1 ZBP1 SMPD1 PSMA3 GCH1 CASP8 CASP10 H2AJ DNAJC3 BIRC2 BCL2 EIF2AK2 FAF1 STAT3 DCC LEF1 CDH1 DNM1L CD2 GADD45B SIK1 TGFBR3 PRKAR1B TLR3 PSMB4 PARP2 SLC25A31 PSME2 GSDME SNAI2 TFDP2 PYGL CDC25B IRAK3 ANKRD13C BMP2 GPX3 H2AC8 DNAJA1 STAT5A CLU HMGB1 IL1B IL3RA PARP4 H2AC6 UNC5A SAT1 PYGM BMF EMP1 CYCS CAMK2B CDK2 GNA15 MACROH2A1 BCL2L10 IFNA1 RETSAT PPP3CB NFKBIA PSMB6 JAK3 HSP90AA1 PSMC4 DFFA BCAP31 IRF1 SOD2 SLC25A4 IGFBP6 TICAM2 VIM GZMB PIK3CB PIK3R1 PSMD9 F2R IFITM3 IL1R1 NEFH H2AB3 H1-1 BTG3 JUN VPS4A PSMB1 PSMA5 CAPN2 BNIP3L CASP7 DAPK3 CFLAR IFNA21 PSEN2 APIP CASP1 DYNLL1 GADD45A PLPPR4 VDAC2 SPATA2L CHMP5 MYD88 FAS H2AC4 PLEC APAF1 ANXA1 CREBBP MGMT H2AZ2 TIMP1 GLUL XIAP H2AC16 PSMA6 DCN H2AX RPS27A CHMP6 H1-4 PRF1 TRADD PSMD10 PSMC6 SQSTM1 PSMD14 FASLG PSMD5 IL18 MCL1 SEPTIN4 MAPT CYBB PSMB5 BAD PRKACA CSF2RB APP DAPK2 PIK3CD CTNNB1 CAMK2A CHMP2A SLC25A6 OMA1 TJP1 PTRH2 PSMD4 CASP2 IFNA8 PLA2G4C EBP H2AC7 RNF31 MLKL CAMK2G E2F1 PSMC2 HSPB1 AKT2 PKP1 IRF9 RELA VPS4B IRAK1 DPYD C1QBP BIRC3 TNFRSF10D TNFRSF10A YWHAQ IFNB1 SRC PSME3 CD14 NTRK2 AVEN NMT1 BAX PSMB7 VDAC3 H2AC20 STAT5B DSP CD38 H1-5 MAGED1 UBA52 RHOT2 IFNA6 STAT1 PGAM5 H2AC13 PSMF1 FTL CHMP4A H2AC12 IER3 TNFRSF10B GSN GUCY2D LMNA IFNGR1 TRAF2 AIFM3 ENDOD1 IKBKG NEDD9 DSG3 TP63 YWHAH PRKAR2A H2AZ1 FADD PAK2 PLA2G4A FTH1 PSMB8 CASP5 LGALS3 PSMB10 MAPK9 TGFB2 RNASEL CHP2 TLE1 CHMP7 PLA2G4D DSG2 PSME4 PPT1 ALOX15 BCL2L1 DFFB CRYBA1 STK24 RNF103-CHMP3 PSMD3 CD69 BCL2L2 ITGA5 IL33 TSC2 PSMD2 MAPK1 SLC20A1 PSMA7 PRKACB TNFRSF1A ARHGAP10 CAV1 MTOR APPL1 CEACAM6 IFNGR2 GLUD1 HMOX1 DIABLO H2AB1 CASP3 GAS2 RHOB PPP2R5B TP73 MAP3K14 ATM LMNB1 SPTAN1 IRAK4 SOD1 ROCK1 PRKCQ
Column: Table2.xlsx-Sheet1-Table_S2_PANoptosis_genes

Genes (6): GRIN2A SLC12A5 PVALB SYP SNAP25 GAD1
Column: Table3.xlsx-Sheet1-Table_S3_10_hub_gene_-_drugs_interaction; Table3.xlsx-Sheet1-Unnamed_1; Table3.xlsx-Sheet1-Unnamed_3

Paper: PMC11621049
